Gene lists read by software from the paper's tables and supplementary files (Rummagene). Names were converted to human gene symbols, whatever the organism studied; row order is not kept.

Genes (67): PI15 CXCL8 S100A7A GPR183 DSG3 ATF3 NR4A2 CTLA4 CHI3L2 TFPI2 C1QTNF7 BTC MMP1 RRM2 SPRR3 MME FOSL1 SPP1 ANGPTL1 CCL18 CD163 SELL TSPAN8 SERPINE1 TDO2 FCMR S100P UBE2S HTR3A OMD MMP9 SPRR2B GPR15LG CXCL2 IGFL1 MMP10 CLEC3B IL20 IL7R S100A9 IL6 SERPINB4 TMPRSS11D IL24 ITGB6 RGS1 CCNB1 ADAMTS1 FCGR1A AKR1B10 SELE MMP12 SERPINB3 GZMB S100A12 KCNJ15 RHCG WIF1 TCN1 AGR3 KRT6A DSC2 GPX3 GPRC5A UPP1 IL13RA2 SERPINA1
Column: pone.0089274.s006.xlsx-TFBS_New_analysis_txt-Supplementary_Table_5
Caption: **Table S5**  The genes among the most differentially expressed genes between wounded and non-wounded skin that contain enriched co-occurring transcription factor binding sites of FOXO1, FOXO3 and FOXO4 sites in their promoter regions. List of the genes from Table S1 which were found to contain within 50 base pairs of each other. The list also contains information were these binding sites were found (position 1 denotes 1500 upstream and 2000 is 500 base pairs down stream with the opposite for strand 2). In addition clusters containing only two of either one of the three FOXO transcriptions factor binding sites within 50 basepairs of each other has been included. The binding motif for each site are also listed as are the core and matrix sequence scores.(XLSX)  Click here for additional data file

Genes (58): RBPJ GATA2 GFI1B MSX1 BACH1 FOXO4 STAT4 CEBPB SRY SOX5 JUN CCDC6 HMGA1 PAX2 FOXO1 ELF1 FOXI1 TBP BACH2 MYB GATA1 PDX1 NOBOX FOXD1 BCL6 HLF STAT6 FOXM1 FOXJ1 SOX10 TRIM63 FOXL1 POU1F1 ONECUT1 POU6F1 STAT5A NR6A1 FOXA2 SOX17 MEIS1 USP7 DBP FOXQ1 VSX2 LEF1 SOX9 BPTF TCF4 FOXD3 AIRE ETS1 CEBPA GATA6 TP53 MAF FOXF2 FOXO3 FOXJ2
Column: pone.0089274.s008.docx-0-Transcription_factor
Caption: Table S6, **S7**  List of the 100 most enriched transcription factor binding sites in the promoter regions of the most differentially expressed genes between wounded and non-wounded epidermis published by Kennedy-Crispin et al 2011. FOXO transcription factors have been highlighted in yellow.(DOCX)  Click here for additional data file

Genes (70): HOXB9 FOXF1 HOXA9 FOXQ1 SPI1 NFAT5 NR2C2 HMGA1 FOXI1 FOXA3 HOXA10 CEBPG HOXA13 FOXO4 FOXF2 MEF2A STAT5A STAT6 HOXB13 FOXP3 MEIS1 AIRE CEBPA MEF2C SRY BPTF SOX8 FOXA2 MEF2D CDX2 FOXO3 ELF1 FEV CEBPB JUNB AR STAT4 FOXJ3 BACH2 CDX1 FOXA1 HOXD13 JUN DDIT3 SATB1 NFE2L1 NHLH2 FOSL1 HDX MAF CEBPE SOX21 CEBPD FOXO1 FOXJ1 JUND TEF ELF5 DBP GFI1 HOXD9 SOX17 RELA SOX1 BCL6 TBP USP7 RBPJ PAX2 JDP2
Column: pone.0089274.s005.xlsx-top200_mv_genelist_SMART_Hs_EA-Supplementary_table_4
Caption: Table S3 and **S4**  List of the 100 most significantly enriched transcription factor binding sites in the promoter regions of the 200 most differentially expressed genes between wounded and non-wounded skin during the proliferative phase of wound healing. FOXO transcription factors have been highlighted in yellow. Please see the methods section for further details.(XLSX)  Click here for additional data file

Genes (96): VMP1 KRT6A IL13RA2 S100A9 S100A2 NR4A2 TPPP3 CD163 C1QTNF7 CCNB1 GZMB SELE KLK6 UPP1 IL7R OMD CALB2 TMPRSS11D GPRC5A SERPINB4 HBEGF IL6 ITGB6 TYMP PI15 S100A12 BCL2A1 S100A8 TCN1 CTLA4 GJB2 HTR3A RHCG AKR1B10 ADAMTS1 SPRR3 RRM2 FPR1 MMP9 IGFL1 KCNJ15 NR4A1 AREG TFPI2 BTC SERPINB1 SERPINA1 TSPAN8 CXCL8 SPRR2B AGR3 GPX3 ELN ATF3 MMP1 APOBEC3A UBE2S DSC2 PRSS27 S100A7A FOSL1 MMP12 PI3 GPR183 TDO2 DLGAP5 FCGR1A IL24 RGS1 SPP1 ANGPTL1 TNN GPR15LG G0S2 TMPRSS4 CCL18 WIF1 FCMR SOCS3 DSG3 CXCR4 KRT16 CD274 IL20 SERPINB3 MME CXCL2 SELL S100A7 S100P MMP10 CLEC3B DEFB4A SERPINE1 CHI3L2 CARHSP1
Column: pone.0089274.s002.docx-0-Gene_Symbol
Caption: **Table S1**  List of the 100 most differentially expressed genes between in vivo wounded and non-wounded human skin at day 4 in the E-MEXP-3305 data set. For selection criteria please see the methods section for further details.(DOCX)  Click here for additional data file

Genes (61): IRF1 BPTF SRY PDX1 SOAT1 FOXJ2 GATA3 BACH1 NOBOX FOXO4 GFI1 SOX9 SOX5 SOX10 FOXO3 ZEB1 TEF POU6F1 NFIL3 ETS1 STAT6 POU3F2 SOX17 HMGA1 FOXO1 NKX3-1 DDIT3 HNF1A CEBPA FOXQ1 NFE2 GATA1 PRDM1 HLF FOXF2 MEIS1 GFI1B STAT4 GATA2 ELF1 BACH2 FOXA2 BCL6 STAT5A LEF1 NFE2L1 ETV4 RBPJ FOXI1 DBP FOXL1 PAX2 AR TBP JUN AIRE ONECUT1 MAF TRIM63 ZNF384 USP7
Column: pone.0089274.s003.docx-0-Transcription_factor
Caption: **Table S2**  List of the 100 most enriched transcription factor binding sites in the promoter regions of the 100 most differentially expressed genes between wounded and non-wounded skin during the proliferative phase of wound healing. The list of 100 genes used for SMART analysis (see Table S1) was acquired by a complete re-analysis of the data set previously published by Roupé et al 2009 (see Materials and Methods). FOXO transcription factors have been highlighted in yellow.(DOCX)  Click here for additional data file

Genes (75): LEF1 HMGA1 TCF3 FOXO4 ELF5 CEBPA JDP2 HOXA13 SOX9 SOX1 SOX14 CEBPE FOXF2 FOSL1 STAT6 SOX30 FEV GFI1 SOX21 MEF2A TBP HOXD10 HOXA9 SOX10 HOXD9 NFE2L1 SPI1 GFI1B FOXO3 BCL6 FOXF1 HOXB13 NHLH2 DBP BACH2 SOX8 JUN FOXI1 FOXA2 ARID3A MEF2D SOX17 USP7 SATB1 FOXP3 CEBPG SRY FOXA3 AIRE AR TEF RELA HOXA10 HOXD13 FOXA1 CDX2 HOXB9 BPTF HBP1 STAT5A MEF2C CEBPB NFAT5 CEBPD CDX1 STAT4 JUND FOXJ1 ELF1 HDX JUNB MITF FOXO1 SOX18 RBPJ
Column: pone.0089274.s004.xlsx-top150_mv_genelist_SMART_Hs_EA-Supplementary_table_3
Caption: **Table S3**  List of the 100 most enriched transcription factor binding sites in the promoter regions of the 150 most differentially expressed genes between wounded and non-wounded skin during the proliferative phase of wound healing. FOXO transcription factors have been highlighted in yellow. Please see the methods section for further details.(XLSX)  Click here for additional data file

Paper: PMC3929751
